Paper: PMC12109844
Gene lists read by software from the paper's tables and supplementary files (Rummagene). Names were converted to human gene symbols, whatever the organism studied; row order is not kept.

Column: cells-14-00680.nxml-Table_1-Gene
Genes (24): ANG, ATXN2, C9orf72, CCNF, CFAP410, CHCHD10, DAO, DCTN1, FUS, MATR3, MOBP, NEFH, NEK1, OPTN, PFN1, SCFD1, SOD1, TAF15, TARDBP, TBK1, TUBA4A, UBQLN2, VAPB, VCP
